Paper: PMC12017983
Source: Rummagene, which extracts columns of genes from supplementary tables. Genes are given as human symbols even where the study used another organism, and not in the table's order.

Column: main.nxml-Table_3-Gene
Genes (15): GSTM1, NAT2, MTHFD1, SOD2, MTRR, GSTT1, GPX1, CYP1A1, CYP2D6, CAT, GSTP1, PON1, AHR, PON2, MTHFR

Column: main.nxml-Table_5-Gene
Genes (5): MTHFR, SOD2, GSTM1, PON1, CYP1A1
